Paper: PMC10545770
Source: Rummagene, which extracts columns of genes from supplementary tables. Genes are given as human symbols even where the study used another organism, and not in the table's order.

Column: 41598_2023_43755_MOESM1_ESM.docx-0-Supplementary_Table_1_SNPs_associated_with_IPV_in_multiple_SNP_analyses_1
Caption: groups, except for the CV, time weighted CV, and number of HLA mismatches (Table **1**)  Supplementary Table 1
Genes (7): CYP3A4, NR1I2, POR, ABCB1, CYP3A5, CYP2J2, ABCC2

Column: 41598_2023_Article_43755.nxml--Gene_name
Caption: obtained the OR of the gene, with CNI nephrotoxicity as a dependent variable. CYP3A4 (rs**2**)  Single-nucleotide polymorphism associated with calcineurin inhibitor toxicity in multiple analysesABCB1CYP3A5NR1I2CYP3A4ABCC2CYP2J2
Genes (6): ABCB1, CYP3A4, CYP3A5, ABCC2, NR1I2, CYP2J2
